Paper: PMC12610264
Source: Rummagene, which extracts columns of genes from supplementary tables. Genes are given as human symbols even where the study used another organism, and not in the table's order.

Column: ijms-26-10584.nxml-Table_2-Variable_pg_mL; ijms-26-10584.nxml-Table_3-Unnamed_0; ijms-26-10584.nxml-Table_4-Variable_pg_mL; ijms-26-10584.nxml-Table_5-Unnamed_0
Genes (9): HGF KITLG VEGFD PGF FGF2 NGF LIF EGF BDNF
